Paper: PMC4008614
Gene lists read by software from the paper's tables and supplementary files (Rummagene). Names were converted to human gene symbols, whatever the organism studied; row order is not kept.

Column: pone.0096404.s003.docx-0-Gene_Symbol
Caption: fold change at 6 h and 24 h are shown in Table S2 and **S3**  The complete list of differentially expressed genes (fold change >1.5, ANOVA p-value <0.05) in BEAS-2B cells after 24 h treatment. (DOCX)  Click here for additional data file
Genes (785): MMP19 CKAP5 POFUT4 EXOSC5 PSG4 ST3GAL3 RUNX2 EPHA4 NAB1 RTL3 VASH1 CCDC146 TMEM40 SMAD9 CHAC1 SERPINE1 SLC6A14 SPR CXCL8 LRRC41 OSR1 TNFRSF19 BLM CLDN1 TEX36 DOCK11 FEN1 ATE1 DKK1 ELF4 PLEKHA2 ZNF581 LIF PLXNA2 MCM10 STAC MAP3K6 SPTLC3 PLA2G7 GAS1 PER3 SKAP2 CD24 FOLR3 SH3GL3 TMT1B ABCA1 GPR137C STAG1 TTC32 GABARAPL1 KLF9 ROR1 PCDHB14 CLMP EARS2 KLF6 NREP POLR3E MXI1 RAB40A TMEM233 TRIB1 MMP24 POLR3G MPZL2 RGS4 INA NNMT CNTNAP1 CLDN12 FBXW8 PSG2 ALPK2 FJX1 TSPAN2 MCC TMEM154 ZNF528 SPA17 SFN ADAMTSL1 SYNE2 MEST C6orf132 CFAP418 NEK6 ADAMTS6 CD44 IQCK AURKA PDE4DIP KRT7 RAB27B NEXN LYPD1 MVK H2BC15 ELOVL6 DOCK6 ADA KIF2C C1QTNF2 DNAJA4 E2F5 DIRAS3 PRSS35 GALNT5 IL27RA FER RFLNB KLF10 MND1 F2RL2 KCTD4 NAV2 MBTPS2 PTTG1 ZBTB20 C1QL4 PLEKHG4 GDNF ETV5 ACSS3 ZNF860 ATP2C1 GABRQ ORC1 B3GNT4 NOXRED1 KLF11 RUMY4 SEL1L3 DCLRE1A MYB CHML AGAP2 SAMD12 E2F1 EVI2B UBB AHSA1 EEF1AKMT2 ANXA2 CCNE1 ALDH2 OXCT1 GBP3 CHORDC1 CCDC81 UBL3 PRKD2 DCTPP1 PRR16 REEP1 MUC1 FAM227A RUMY3 MCM6 DNAI7 ABCA5 TGM2 CRAT STC2 ZNF367 SPC24 PODXL CDCA7 CD109 PALMD ADHFE1 SPRY2 EMP2 ADAM12 SAXO4 PAQR4 LACC1 EGR1 ALDH1L2 ZBED3 SECTM1 HELB SLC19A3 PCDHB13 MTURN TIPIN POLE2 PCDHB2 CARD6 CNPY2 PIK3IP1 NR2F2 FSTL3 BIRC5 ANKRD30B TGFB2 GAB1 CELF2 SMPDL3A TMEM106A MCM2 TLE1 SPPL2B MVP MMP2 MAMLD1 CCN2 ZRANB3 MCM4 TAS2R5 CCDC87 CREBRF UBAP1 NCR3LG1 HMMR MYEF2 SEC31B OR2L2 BNC2 ANXA2R CCL28 PLOD1 NRP2 SLC25A4 INSR PTGER2 E2F7 ABCG2 VCAN NCAM2 SLC13A3 MSS51 DTNA DUT ITPRIP RPGRIP1L PDE4D FCER1G TSPAN18 PLK2 EXO1 EIF4E3 RAD51 LRFN4 HMBS AKAP1 HMGN3 ANKRD44 BBOF1 JMJD6 SNX30 NRP1 POLN ZHX2 TTLL12 TNC KIF14 PCDHB5 TLCD3A GINS3 DNAJB1 AHR BICC1 MCUB LPAR1 SMAD6 POLA1 RPL37A ISYNA1 MCM7 SHISAL1 TAS2R4 FAABTP ARHGAP24 BFSP1 SEC24D HSPH1 ENOSF1 MYPN LSMEM1 PSRC1 MFSD2A SYNJ2 CNIH2 IL11 ZNF785 NR1D2 TGFBR1 IKBKE SRPX2 IVD ASNS EPGN USP11 EBP LRP8 MMP15 BEX1 ABI3BP BDKRB1 ADAMTS1 DLGAP5 LURAP1L SERPINH1 PM20D2 PPID OLFML2A FAXC C10orf67 PDE7B ARID5B F2RL1 TAS2R3 ERLEC1 RPS6KA6 CDC20 EDN1 SETBP1 ZSCAN31 FAM111B SGO1 LOXL1 SERPINB3 SLC38A4 TXNIP RFC2 SFR1 ALDH6A1 PLPP4 LRRC26 UPP1 L1CAM FRMD4A BCL3 PNPLA3 LMOD1 MANSC1 SAMD1 TRANK1 GTF3C3 NUAK2 SREBF2 MARCHF4 PLEKHJ1 TACSTD2 AOX1 FGD4 SLC25A53 STEAP3 ZP3 FERMT3 PSG5 CCDC80 TRIM73 SIX4 PPL IL31RA UGCG ZNF473 GINS2 RRM2 RNF26 PLPP3 RAB32 CCNE2 CDCA3 DBP RNASEL NPAS4 IL6R UBE2C SP100 SDC4 TFPI2 RUVBL2 PLEK2 ACAA2 MTFP1 FAXDC2 TMEM158 BAG3 EPPK1 GSDMB NDRG1 CDC6 ZNF117 CENPF MN1 CDCA7L HERC3 NUF2 PDE1C DUSP4 DDB2 THSD4 CDC45 CIART SYTL4 PTCH1 DCAKD CLHC1 FKBP4 LOC730098 LCORL APOLD1 TMCO6 LONRF1 ACSL5 AOC2 IGSF3 HYLS1 C9orf153 NCKAP5 SLC16A4 VASH2 TNFAIP3 SSBP2 GPRC5A ZNF714 PRKG2 ZNF850 BLID SERPINB7 QPCT IFITM1 CCN5 C19orf73 HEG1 OAS3 CDA JUN TFAP4 CBLB ELOVL2 DIO2 TTLL7 TCF19 KNSTRN DUSP5 AMPD3 MYLK ZNF710 PDP1 WFDC10B GOSR2 CKS2 PYROXD1 MEDAG C16orf46 KRT23 GPR52 HLF SASH1 ARHGAP20 DNAI4 COX6B2 SEMA3C TMEM238 CPA4 CEP162 PDK1 PSAT1 PPP3CB OR8H2 SLC10A7 NCOA7 NEK9 MAP3K8 UBE2S RAP1GAP2 PTGR2 TMEM17 KCNH1 CTBS IL37 ACTR3B FAT4 SLC22A4 ITGBL1 IFI16 ZNF827 ODAD2 TNFRSF11B CDKL2 B4GALNT1 SMAD7 ST6GALNAC5 PIM2 LRRC15 DNAJA1 OTUD1 FRMD6 CEP250 GCAT SLC12A6 TRNAU1AP ITPR3 GALNT12 SERPINB8 CCNB1 KLHL24 ODF2 BCL7C ANAPC16 MTSS1 POLR2J DHCR7 VAT1 TRPC3 SAMD9L RMI2 PGAM4 GINS4 IRAK4 H1-10 KCNG1 PDE10A BRI3 HSP90AB1 STIP1 BACH2 DTL PLCB4 BCO2 MBOAT1 NIPAL2 DDIT4 OLR1 HIVEP1 SMOX TTC9 LRRC17 CDON DDX60L IL7R ANKRD36B RRAGC NPR3 ATF3 TP73 SLC38A5 THBS2 ITGB4 CYP1B1 CLK3 CEMIP DEDD2 PAPPA ADGRG1 CYP24A1 CPA3 CSNK1E GSG1 IL1R1 CC2D2A DGKI P4HA2 CD177 ADAMTS5 LIG1 TK2 SLC7A11 TPCN1 DMRTA1 CSKMT NOG POC5 RNFT2 KIF18A CACYBP NAT9 ZMIZ1 RANGRF PSG11 MEF2D CHRDL1 TAF4B CYP26B1 NR2C2AP ZFP36L2 AGTR1 MROH8 CCDC148 MYBL2 PTPRB FILIP1L DZIP3 RSBN1 SHISA2 POSTN XYLB CSNK1G1 CENPE CFAP58 STON2 ZNF554 OSCP1 HBEGF ZNF773 DBF4B INTS2 SEMA3D HSP90AA1 PAK3 LSS ZNF839 SCARB1 GLYATL2 USP43 DCBLD1 VAMP4 ADAT2 CA9 MCM5 LNP1 BST2 FBXO32 XPNPEP3 SLC27A2 MT1F TROAP TMEM91 RASEF F3 RGS5 INTS6L HSPA4L PRIM1 WDR76 KIT FBXO36 NFE2L3 CFC1B SLC16A13 RHOB PLAC8 NIPAL1 RHEBL1 HELLS SLC60A2 H1-0 ZNF778 NEK2 HMGCS1 PARPBP ANXA10 FAM219A GMEB1 ACAT2 MCM3 GNG2 H2BC3 SYNGR3 APOBEC3D KRCC1 MSRB3 HECW2 UNG LHPP LAMC2 MERTK ACSF2 ENPP2 FZD4 SLC39A10 PSG1 AKAP13 PLEKHS1 FNIP2 CLSPN DEPDC1 TNFSF10 SIPA1L2 E2F2 KLHL4 SLC16A7 DAB1 UNC119 HERC4 CDKN2B ATOH8 HSPA1L STARD4 PLEKHA7 ITGB3 IDNK BUB1 CFAP299 CFAP20DC SYTL2 RAB7B HSPA4 PSG9 ZFAND2A FBXO44 ATP2B4 LRIG3 PRKD3 RGS7 FASN CDCA2 BHLHE40 ZMYM1 TMEM255A ACKR3 PLAU IGSF23 RPL28 GAS2L3 CCL26 MYADM DRAM1 PDGFRL TTPA IGFBP3 PSG6 KLHDC1 CRISPLD2 TSPAN4 GPR87 ZNF737 CLDN15 PASK PCDHB3 ITPKB EPHB2 BCAR3 TRIM49B ANKRD1 FBLIM1 OARD1 MKNK2 FAM20C HIBCH ACYP1 MEGF6 IFIT1 BMPER H1-5 SLC25A33 SNTB1 ARHGEF39 TIPE1 SFXN3 CCL2 DACT1 CCBE1 PRR5L GASK1B INSIG1 RFTN1 KRT80 ZBTB14 GPX8 CCDC112 TRPC1 RIPOR2 ZNF75A SDIM1 ST13 TGFBR3 PCBP4 DSN1 H2AC20 SPRYD3 FKBP7 MSMO1 ENO1 ACBD7 NR4A3 ENTPD4 S100PBP CEP112 MYC OSBPL10 RIPK4 TBC1D2 FNDC10 H1-2 BORA INCENP RGMB AHNAK2 PIGW SOX4

Column: pone.0096404.s001.docx-0-Gene
Caption: using Primer Premier 5 software. The sequences of the primers used are shown in **Table S1**  Primers used for real-time quantitative PCR. (DOCX)  Click here for additional data file
Genes (13): ACTB IL37 DDIT4 PLAU CAT SERPINB2 SMAD6 CCNE2 JUN EGR1 IL6 CYP1B1 HSPA1A

Column: pone.0096404.s002.docx-0-Gene_symbol
Caption: genes and their fold change at 6 h and 24 h are shown in **Table S2**  The complete list of differentially expressed genes (fold change >1.5, ANOVA p-value <0.05) in BEAS-2B cells after 6 h treatment. (DOCX)  Click here for additional data file
Genes (147): BMP4 PHEX DIO2 PSG5 LSMEM1 NOG CD44 CEBPD HES1 OSBPL10 UBAP1 PDE10A RABGEF1 KRTAP6-3 HSPA1L TIPARP SKIL HIVEP1 TNFSF15 DNAJA4 C16orf46 PIGZ CUTC PLEKHG4B SLFN5 DEDD2 RUMY3 FBXO36 SMAD6 SLC15A2 MT1F RAB28 RUNX2 DOCK11 LVRN DIRAS3 MN1 SLITRK6 OR5K2 AHSA1 ZSWIM4 STC2 JAG1 PSG2 ZFAND2A N4BP2L1 SNAI2 DLX2 ADAM32 LHPP LMOD1 LIF ATAD3A HSPA4L C17orf67 BLID RRS1 RFFL KIRREL3 GCNT4 CXCL8 TFRC OARD1 HLF KRTAP4-8 CCDC146 GLYATL2 ZNF117 SMOX TRMT6 CDK15 HSPH1 L3MBTL2 KLHDC1 MFAP3 EREG DNAJB1 F2RL2 PAK3 EDN1 SHISAL1 ADAMTS15 RIPK4 BIRC3 ZNF710 BAG3 KLF2 ADAMTS1 MARCHF4 DLX1 DSEL IER3 MPP4 NOXRED1 SDIM1 NOL8 POLN ADRB2 FOSL1 DOCK2 SMAD7 NR4A3 LRRC39 TRANK1 CALML4 TMEM187 ZNF554 YWHAH AKAP13 SEC31B FBXO32 CYP1B1 SACK1G ANKRD1 PER1 SLC7A6 KLF10 DDIT4 CHORDC1 IL37 TIPIN BRI3 C1QTNF2 RECK TMEM156 SAT1 FOXC2 SHISA2 KLF9 GSDMB HMGA2 F3 OR5B17 SLC25A53 DRP2 LOC730098 ANKUB1 KRT80 PLAU ATOH8 NAV3 HTR7 EPHA2 THOC6 PEX5 H6PD ELF4

Column: pone.0096404.pdf-9-Gene_symbol
Genes (14): UBE2S UBE2C PLK2 RHOB NEK2 PAK3 SERPINE1 TGFBR3 TGFB2 NOG THBS1 TGFBR1 CCN5 NEK6

Column: pone.0096404.pdf-14-Gene_symbol
Genes (6): SMAD9 SMAD6 TGFBR1 SMAD7 TIPE1 TGFB2
